Source: Rummagene, which extracts columns of genes from supplementary tables. Genes are given as human symbols even where the study used another organism, and not in the table's order.

Genes (9): ABCA6, COL9A3, FMOD, IGFBP4, LEF1, MYC, RASGRF1, SORL1, TKT
Column: HGP2009-453634.nxml--Gene
Caption: (a)IFNgIGFBP-4G-CSFIL-3PIG-FTNFbIL-6IGF-IIL-13MCP-1Flt-3LSCFSDF-1FGF-6BMP-6

Genes (21): ABCA6, BHLHE41, CCDC88A, CSGALNACT1, DSP, FMOD, FRY, HBA1, HBA2, HBB, HLA-DQA1, IGFBP4, LEF1, PDGFD, PTPRK, RASGRF1, ROR1, SCN3A, SELP, SPATS2L, VIPR1
Column: HGP2009-453634.nxml--Symbol
Caption: (a)IFNgIGFBP-4G-CSFIL-3PIG-FTNFbIL-6IGF-IIL-13MCP-1Flt-3LSCFSDF-1FGF-6BMP-6

Genes (9): CCL2, FGF6, IGF1, IGFBP4, IL13, IL3, IL6, KITLG, PIGF
Column: HGP2009-453634.nxml--Cytokine
Caption: (a)IFNgIGFBP-4G-CSFIL-3PIG-FTNFbIL-6IGF-IIL-13MCP-1Flt-3LSCFSDF-1FGF-6BMP-6

Paper: PMC2958625
